Paper: PMC10778544
Gene lists read by software from the paper's tables and supplementary files (Rummagene). Names were converted to human gene symbols, whatever the organism studied; row order is not kept.

Column: cancers-16-00152.nxml--Type_of_GI_Malignancy
Caption: of PC [1]. The significance of selected claudins in GI malignancies is presented in **Table 1**  Clinical significance of selected claudins in GI malignanciesColorectal cancer (CRC)CLDN2CLDN4CLDN7CLDN18Gastric cancer (GC)CLDN3CLDN17CLDN23Pancreatic cancer (PC)Oesophageal cancer (OC)CLDN18.2
Genes (7): CLDN2, CLDN17, CLDN4, CLDN7, CLDN23, CLDN18, CLDN3
